Paper: PMC8276023
Gene lists read by software from the paper's tables and supplementary files (Rummagene). Names were converted to human gene symbols, whatever the organism studied; row order is not kept.

Column: DataSheet_2.xlsx-Table_S1-Unnamed_1
Caption: designed and purchased from GeneCreate (Wuhan, China). The sequence of primers was shown in **Table S1**  Click here for additional data file
Genes (5): CMPK2, RSAD2, RIGI, DHX58, GAPDH

Column: DataSheet_2.xlsx-Table_S3-Unnamed_1
Caption: designed and purchased from GeneCreate (Wuhan, China). The sequence of primers was shown in **Table S1**  Click here for additional data file
Genes (358): PTMA, ACAD10, TMOD1, TAP1, ASF1A, IL1RN, GTF2H1, MICAL3, CD59, PSIP1, MTMR12, MINK1, APOBEC3A, WARS1, MSR1, GLUL, ANAPC5, USP18, RREB1, HABP2, HELZ2, RAB3A, HMGCS1, TAX1BP3, CD274, CXCL9, GBP5, CIP2A, RASSF2, TFPI2, RSAD2, MGMT, GTF3C4, MTA1, MKNK1, ICAM1, HIF1AN, C1orf198, RIGI, TIPE3, NCOR1, SEC14L2, ISG15, IFIT2, HDDC3, TMEM41B, CCDC25, IDO1, N4BP1, LTV1, S100A8, COQ7, SLAMF8, NCF1, SQSTM1, YJU2, ABL2, KIFC1, UHRF2, EPB41L3, MT-CO1, GLUD2, NT5E, SLC38A2, GBP4, SDF4, E2F4, STMN1, CCL20, TMEM38B, CAV1, POLD2, NFS1, ABCB11, PFKFB3, CD55, SLC37A2, ZNF830, SPECC1, AFAP1, NSD3, ASF1B, KRT3, PKLR, MBD1, MORF4L2, GNB1L, YIPF4, SMC4, SCFD2, TIMM8B, NCAPG2, MON1B, SMARCE1, CFL2, SEPTIN10, AIM2, H2BC13, SEPSECS, TAP2, HMGN1, KIF2C, MPLKIP, SOD2, CDK14, SPI1, TPM2, RBBP4, ATM, MIER1, TAF6, KIF4A, POLR1B, PLAUR, EIF4EBP2, YTHDF1, CEBPB, UBTF, CLEC11A, RASA3, INPP5B, PHF10, GPALPP1, CD22, GLTP, TNFRSF1B, RC3H1, ARHGAP32, FCGR2A, PYCR1, CD40, CLNS1A, XIRP1, RPRD1A, GBP2, NOMO1, CLEC16A, CXCL10, CNDP2, CD84, WDHD1, PLD4, MT2A, INTS12, PCBD2, PINLYP, SATB1, AFG2A, HMGA2, GTSF1, VIM, MRAS, CHLSN, PTPRG, SLC8A1, TNFAIP2, NINJ1, SELENON, ARHGAP12, MPV17, PIP5K1C, DDX10, GPATCH4, RPUSD2, INHBA, NCOR2, ACOD1, IL16, ITGB3, VPS50, SQOR, ZNF691, HLA-DRA, SLC39A14, TMEM68, CCL3L1, MCM2, SLC31A1, GABARAPL1, KPNA2, DHX8, REXO4, RNASEH2C, METTL1, AGPAT4, YBX3, GRK2, TIMP1, RFC1, MTF2, NSMCE1, MED28, CNN3, MCM6, FHL2, TMBIM1, STRBP, PM20D2, PPAT, MCM7, APOL2, DHFR, UTP23, ZNF512B, SLC29A1, OSBPL5, B2M, AMPD3, FCGR1A, RNASEH2B, TRRAP, MXRA7, HLA-DRB1, PARVB, PIN4, ZCCHC2, ENAH, PPP4R3B, DUT, CD14, ZDHHC24, ALDH3A2, MCM5, PPAN, VWA8, KNTC1, INPP4A, YES1, CYP27B1, LACTB, HDAC3, COX17, EGFL7, MGLL, UPP1, ZNHIT2, SPAST, CD38, MRPL52, COG6, PPHLN1, LAT, HK2, SERPINB4, OGFOD3, C12orf57, RNF149, SLC5A3, WASL, SNCB, MAD2L1, BMI1, C5AR1, DHX37, SNUPN, PLSCR1, IFIT5, OASL, RILPL2, SLC7A7, CD109, ADD2, WDR6, SS18, CTTN, DHRS3, SFSWAP, IFIT3, RUSF1, RABL2B, WAC, CKAP4, TACC3, PRCP, ITGA6, CLN8, IFIT1, ACAD8, SERPINB2, CPVL, APOBEC3B, RIMOC1, ZNF148, SZRD1, SERPING1, TPRN, THBD, MMAA, DOCK6, CXCL8, PCNA, CMPK2, NIBAN2, TAOK1, BYSL, CTNNA2, CCL5, RAB6D, ARAP3, R3HDM4, MFSD1, PHF2, DMAP1, ZNFX1, SPEN, CIB1, HK1, NFYA, RRAD, ARFGEF2, SLC15A3, NOLC1, RAB12, INA, ANPEP, PDCD4, VRK1, RASA4B, AMD1, ISG20, DNASE2, KMO, ITGA4, IFI44L, PTGS2, KCTD12, CDK4, NFKBIB, DYRK4, GTF2I, PIAS1, NCAPH2, HECTD3, TJP2, ZWILCH, HAVCR2, HMOX1, EIF1AD, ETHE1, WDFY2, MSL1, LIPA, SDS, SLPI, MCM3, METTL2B, PLBD2, CRNKL1, PCM1, NAMPT, CBX5, ARK2N, CBX8, PBK, RRP15, GBP1, DERL2, SERPINE2

Column: DataSheet_2.xlsx-Table_S4-Unnamed_1
Caption: designed and purchased from GeneCreate (Wuhan, China). The sequence of primers was shown in **Table S1**  Click here for additional data file
Genes (375): CGGBP1, POLR2L, PCNA, MSRB2, TAF4, THBD, POU2F2, FBXO6, ADGRE2, RUNX1, MED28, TMBIM1, ADNP, MX2, PIP5K1C, FABP4, CDK18, MRPL52, GRN, SPC25, PDCD4, MED4, CD22, OAS2, GPC4, ZFP36L2, DERL2, ZEB2, NEDD4, MED8, TMEM38B, ELOA, BST2, RRP15, ASF1B, JUN, RABL2B, KNTC1, GPALPP1, NVL, BCL2, PHACTR4, MPLKIP, AGPAT4, ANPEP, SELENON, FCGR2A, ALDH1A2, ITGAM, ABCB11, TAX1BP3, PHF10, MRAS, BMI1, SPEN, RTF2, UBTD1, YIPF4, CRIP1, NES, YES1, PSMF1, LARP4, EIF1AD, PRKAR2B, CFL2, RBM3, EPPK1, TAF10, WAC, RGS1, PEX13, NT5E, HMGA2, TIPE3, TMOD1, PHLPP1, CD74, SIN3A, CD99L2, APOBEC3F, EGFL7, RAB6D, KCTD5, PRCP, CCDC51, FOS, AMD1, OGFOD3, NMI, MIER1, METTL2B, MGLL, S100A8, SMAD2, ZNF346, MGMT, MKNK1, COIL, SEPTIN10, ZDHHC24, XPO6, SEC14L2, LAMP2, EMC6, DUSP6, RRAD, PLAU, SCAMP1, SP3, CD70, AACS, RBBP7, CTSB, UBTF, DHX37, CDK2, NAB2, CLASP1, ZNF512B, PM20D2, PHACTR2, TSC22D1, C1orf52, NIBAN2, HMGCS1, ZNF385A, SLC7A7, EIF1, FAM76B, NDRG1, TMEM41B, CWF19L1, PIN4, TRIP13, SUZ12, CCL3L1, LTC4S, SATB2, SQSTM1, CDK13, RNASE2, ABCA1, LSP1, MX1, FDFT1, KIF4A, EBI3, IL1RN, IL1B, MCM4, LTV1, CCDC9, SS18, STRBP, CYP27B1, INPP5B, NINJ1, ZNF428, DBN1, PSIP1, CRABP1, CCL20, OCIAD2, ARHGAP12, CDK1, UPP1, HAVCR2, ANAPC5, ASF1A, MVB12B, KMO, RIF1, SMC4, SLC38A2, GLTP, PTGS2, POLR2J, POLD2, EPB41L3, TIMP1, MYL9, PBRM1, FBXO22, GCLC, CD59, NCAPH2, SLC30A3, SLAMF8, PPHLN1, CIB1, XAF1, CALHM6, HDAC4, RBBP4, FAR1, RNASEH2B, ZNF830, PAK1, ALG13, OSBPL5, AMPD2, KEAP1, NASP, NCOR2, PIAS1, SLC38A10, AGAP2, IFIT5, ELF1, PMP2, BAZ1A, HMOX1, CTSG, KDM2A, VIM, DDX51, SUGP1, CDK14, PDLIM1, ITGAV, SLC15A3, AFAP1, JPT1, NSD3, MSL1, TMCC3, CD68, RSBN1L, PRKCH, CLEC16A, NFYA, SATB1, ZWILCH, GPATCH4, KIFC1, E2F4, WDFY4, LAPTM5, PHF2, IFITM3, MNDA, SPAST, BRD3, GCA, TMEM68, RB1, ITGA6, CLNS1A, NCOR1, CRNKL1, UBE2E1, SPI1, ADD2, YJU2, ZKSCAN1, CTTN, AFG2A, CIP2A, TRERF1, CCDC25, MTF2, FHL2, FAR2, MMAA, PFKFB3, SORBS3, ZNF148, URI1, MTMR12, RIOK2, WDR6, MT-CO1, RABIF, TIMP3, SFSWAP, RNASET2, ARAP3, WASL, SDF4, ARGLU1, TGM2, APOC3, DUT, RCSD1, NCAPG2, GOLPH3L, SLC2A5, MEFV, ZDHHC13, MCFD2, HDAC3, RNF2, FEN1, RNASEH2A, PCBD2, ZNF687, CPVL, TACC3, CCL5, SLC29A3, ITGB3, HAT1, MCM7, LYSMD2, NFKBIB, MCM3, CHURC1, SLC31A1, HSPA1L, SLC37A2, TFPI2, FCGR1A, HSF1, PZP, MAFB, SLPI, CCDC97, RREB1, CAV1, R3HDM4, STMN1, CLN8, MCM6, ZC3HAV1L, RNASEH2C, IGFBP3, UGDH, SERPINE2, GEM, SLC4A7, STING1, GDF15, DOCK6, HK2, LRIF1, PINLYP, CD55, GRK2, IFI44L, ENAH, CYP51A1, GNB1L, LAT, ENDOD1, RFC1, BNIP2, PARVA, EHMT2, MSH6, GTF2H1, ARHGAP35, LRRC8A, CXCL9, HTATSF1, CTDSPL2, UBAC2, GTF2I, BLTP3A, PAPOLA, ADA, SDS, HIF1AN, POLR2G, MCM2, CNN3, LPL, OSBPL3, PBK, HPS6, EXOC7, KIF2C, GCH1, ARK2N, IRF7

Column: DataSheet_2.xlsx-Table_S5-Unnamed_2
Caption: designed and purchased from GeneCreate (Wuhan, China). The sequence of primers was shown in **Table S1**  Click here for additional data file
Genes (176): AMD1, PHF10, SDS, RABL2B, SERPINE2, CPVL, WASL, EPB41L3, SLC15A3, ASF1B, SEPTIN10, IL1RN, GNB1L, GPALPP1, MCM2, YIPF4, E2F4, HMOX1, SQSTM1, THBD, RRP15, AFG2A, MT-CO1, MTF2, HIF1AN, R3HDM4, BMI1, MMAA, CFL2, KIFC1, TMBIM1, SDF4, MGMT, PIN4, SLC7A7, PHF2, ZWILCH, SLC38A2, CNN3, NCAPG2, MCM6, KIF2C, ADD2, PTGS2, ZDHHC24, MCM3, MTMR12, PRCP, RNASEH2B, PBK, CAV1, NINJ1, ITGB3, DOCK6, ARHGAP12, SPAST, PINLYP, TIPE3, MIER1, RBBP4, RREB1, KMO, TMEM38B, AFAP1, SS18, MGLL, KNTC1, DERL2, DUT, RRAD, SMC4, ZNF148, INPP5B, ANPEP, SLAMF8, TFPI2, CXCL9, VIM, EIF1AD, PM20D2, NSD3, CTTN, ZNF830, MCM7, SEC14L2, AGPAT4, SPEN, MRAS, PIAS1, RNASEH2C, NCOR1, SATB1, HK2, FHL2, NCAPH2, MSL1, NIBAN2, UBTF, EGFL7, GTF2I, SELENON, CCL5, MKNK1, ARAP3, NCOR2, ABCB11, CYP27B1, WAC, RFC1, SLPI, GLTP, GTF2H1, TIMP1, CLEC16A, CRNKL1, KIF4A, HAVCR2, YES1, SLC37A2, ZNF512B, NFYA, HMGCS1, CCDC25, PPHLN1, FCGR2A, ITGA6, UPP1, SFSWAP, PIP5K1C, YJU2, CIP2A, PDCD4, CD22, OSBPL5, GPATCH4, TMEM68, LTV1, HDAC3, TMOD1, ARK2N, HMGA2, MRPL52, DHX37, CDK14, CIB1, ENAH, CLN8, NT5E, TACC3, CCL20, CCL3L1, PSIP1, ASF1A, STRBP, PFKFB3, OGFOD3, PCBD2, GRK2, TMEM41B, MED28, CLNS1A, RAB6D, PCNA, SLC31A1, TAX1BP3, S100A8, METTL2B, POLD2, SPI1, CD55, FCGR1A, LAT, STMN1, CD59, MPLKIP, ANAPC5

Column: DataSheet_2.xlsx-Table_S6-Unnamed_1
Caption: designed and purchased from GeneCreate (Wuhan, China). The sequence of primers was shown in **Table S1**  Click here for additional data file
Genes (68): GBP1, AIM2, CD14, USP18, IFIT2, CD40, IFIT3, OASL, WARS1, INTS12, INHBA, B2M, RRAD, COG6, ACOD1, IFIT1, CCL20, PARVB, SERPING1, MINK1, SERPINB2, SOD2, ISG15, NFKBIB, HLA-DRB1, HABP2, KRT3, RILPL2, PTGS2, ARHGAP32, CXCL8, PLSCR1, CMPK2, C1orf198, TAP1, GBP4, APOL2, IFI44L, PKLR, DYRK4, APOBEC3B, SLC15A3, SLC8A1, NCF1, RIMOC1, SEPTIN10, XIRP1, TNFAIP2, ABL2, COX17, ISG20, CXCL10, GABARAPL1, MT2A, IDO1, CD274, MXRA7, RSAD2, NINJ1, MON1B, CD38, TNFRSF1B, IFIT5, APOBEC3A, ZCCHC2, SLC39A14, RNF149, RIGI

Column: DataSheet_2.xlsx-Table_S7-Unnamed_1
Caption: designed and purchased from GeneCreate (Wuhan, China). The sequence of primers was shown in **Table S1**  Click here for additional data file
Genes (21): LPL, WDR6, PRKCH, ARHGAP35, UBTD1, GPC4, NVL, CAV1, SLC29A3, OSBPL3, ALDH1A2, TGM2, HSPA1L, IGFBP3, LARP4, SCAMP1, ELOA, SLC30A3, AMD1, DBN1, PLAU

Column: DataSheet_2.xlsx-Table_S8-Table_S8_Up-regulated_proteins_under_polarization_conditions_for_the_human_THP-1_macrophages
Caption: designed and purchased from GeneCreate (Wuhan, China). The sequence of primers was shown in **Table S1**  Click here for additional data file
Genes (53): RIGI, GABARAPL1, CD38, APOBEC3B, IFIT1, SERPINB2, SCAMP1, NCF1, GBP1, TAP1, ACOD1, CD274, IDO1, CXCL10, SLC29A3, SLC4A7, IGFBP3, TNFRSF1B, HLA-DRB1, TGM2, DBN1, CD14, AIM2, GDF15, ITGAM, ISG20, CCL20, HABP2, OASL, MT2A, ARHGAP35, USP18, LPL, APOBEC3A, IFIT2, NFKBIB, B2M, GPC4, CD40, NVL, SOD2, RSAD2, IFIT3, IFIT5, SLC30A3, ABL2, HSPA1L, GBP4, IFI44L, TNFAIP2, LARP4, ISG15, TIMP3

Column: DataSheet_2.xlsx-Table_S15-Table_S15_Commonly_up-regulated_proteins_of_M1_polarization_compared_with_M0_and_M2_macrophages_4FC_in_both_the_THP-1_and_RAW264_7_cell_models
Caption: designed and purchased from GeneCreate (Wuhan, China). The sequence of primers was shown in **Table S1**  Click here for additional data file
Genes (13): CD40, ISG15, PTGS2, IFIT1, SERPINB2, IFIT2, CMPK2, ACOD1, IFIT3, GBP1, GBP4, SLC15A3, RSAD2

Column: DataSheet_2.xlsx-Table_S16-Table_S16_Commonly_up-regulated_proteins_of_M1_polarization_compared_with_M0_and_M2_macrophages_2FC_in_both_the_THP-1_and_RAW264_7_cell_models
Caption: designed and purchased from GeneCreate (Wuhan, China). The sequence of primers was shown in **Table S1**  Click here for additional data file
Genes (43): KCTD12, IFIT1, GBP5, GBP4, CD40, PLAUR, RNF213, IFIT2, PARP14, RILPL2, TAP1, ISG15, CEBPB, ACOD1, DHX58, ISG20, SLFN5, AP5B1, IFITM3, NT5C3A, RSAD2, H3-3A, IL1B, STX11, IFIT3, SP100, STAT2, GTPBP2, PKLR, RNF149, SLC15A3, PML, IFI44L, RIGI, CMPK2, PTGS2, IFI44, SERPINB2, EHD1, TRAFD1, IFIH1, GBP1, LGALS3BP

Column: DataSheet_2.xlsx-Table_S17-Unnamed_1
Caption: designed and purchased from GeneCreate (Wuhan, China). The sequence of primers was shown in **Table S1**  Click here for additional data file
Genes (62): MINK1, ELOA, EFR3A, NVL, MYO6, NCF1, STAT5B, SLC2A1, GLIPR2, ACTG1, LARP4, SQSTM1, MARCKSL1, CD14, TNFRSF1B, WARS1, COG2, B2M, RELB, LPL, TRIOBP, SCAMP1, ANKRD13A, WARS2, ENO2, HMOX1, SLC39A14, XAF1, CPD, SEPTIN10, WDR6, COG6, FAM107B, TJP2, LGALS9, WAC, SOD2, SP110, MLKL, BST2, GABARAPL1, MARCKS, BRAP, CPNE2, ITGB7, INTS12, BLOC1S1, OAS2, TNFAIP2, PRKCH, USP18, TGM2, FOSL2, NINJ1, PLD3, COX17, MNDA, CTNNA2, AIM2, SIGLEC1, ASS1, TREX1
